Paper: PMC8121287
Source: Rummagene, which extracts columns of genes from supplementary tables. Genes are given as human symbols even where the study used another organism, and not in the table's order.

Column: pgen.1009557.s004.xlsx-Sheet1-Unnamed_1
Caption: known PC driving genes (Fig 4B), and PC associated signaling pathways (Fig 4C and **S4 Table**)  Selected pathways and genes for association analysis.(XLSX)  Click here for additional data file
Genes (374): DLL3, SMAD3, WNT9B, ESR2, HES3, BRCA2, RET, ARAF, NPRL2, FZD6, ZBTB7A, SFRP2, TLE3, TCF7, MFNG, IRS1, GSK3B, PIK3CA, MXD3, HDAC2, CCND3, ACVR1B, CCND1, TCF7L2, KDM5D, AMER1, FZD7, FGFR4, HES4, HMCN1, MOB1A, TCF7L1, MYC, RNF6, ADAM10, KSR2, AXIN2, WNT6, DLK1, MAPK3, MAPKAP1, CTNNB1, AJUBA, AR, CTBP1, STK4, DTX1, RASA1, NUMB, PLXNB1, NTRK1, DKK2, DVL1, WNT8A, WNT5A, PDK1, E2F3, CHD8, GRB2, CDK6, CRB1, EP300, MAX, RB1, FAT4, CHEK2, NRARP, HEY1, ERBB2, SHC3, HRAS, RFNG, FOXH1, MOB1B, CBL, NDP, DDX5, WNT11, FZD8, ARRB2, SMAD4, LLGL1, FAT2, SCRIB, MAPK1, INSR, CBLB, WNT9A, PALB2, DCHS1, MRE11, RASGRP3, LZTR1, RASAL1, SFRP4, STK11, CBLC, LRP5, CSNK1D, BRCA1, NF2, NF1, FHL1, JAG2, MNT, PIK3R2, LEF1, FRAT1, CDK4, DAB2IP, CCNE1, ALK, RHEB, CDK2, ERRFI1, UBE3A, WNT10A, ARID1A, APH1B, MAML2, RBPJL, PIAS2, NCOR1, HDAC1, LGR4, FZD1, CCND2, SPRED1, PORCN, NCSTN, WNT7A, MDM4, AKT1S1, RNF14, RIT1, HIPK2, TAOK2, ACVR2A, SHC2, PTPN14, APH1A, TGFBR2, NFE2L2, EGFR, NUMBL, RASAL3, KDM5A, RAPGEF1, FAT3, WNT3A, NOTCH4, SHC4, FZD9, WIF1, ERBB3, DNAJA1, PEBP1, APC, CHD4, WNT7B, MXI1, FRAT2, SIRT1, DVL3, CDKN2B, DKK4, HES1, HES5, SCGB2A2, LGR5, PDGFRA, MLXIPL, LFNG, AKT1, KEAP1, FBXW7, INPP4B, PTPN11, SPRED2, ICMT, ABL1, TEAD3, WNT2, RASA2, ATM, TSC1, FZD4, DLL4, FZD5, CDKN1A, MFAP5, IGF1, PSEN1, ERBB4, TEAD1, MAML3, ARRDC1, KSR1, SPRED3, RASGRP4, NOTCH1, WNT4, SNW1, WNT1, IGF1R, NODAL, LATS1, IRS2, MGA, CRB2, DTX2, RAC1, SOST, PSEN2, PSENEN, NRAS, THBS2, NTRK3, SPEN, MLXIP, NBN, BARD1, E2F1, WWC1, NTRK2, ITCH, DKK3, FLT3, JAG1, TCF21, NCOR2, FNTA, MXD4, DAXX, SKP1, CSNK1E, DEPTOR, KIT, WWTR1, RPS6KA3, RAF1, HES2, NOTCH3, CRB3, NKX3-1, PTEN, SAP30, HEYL, CTBP2, FGFR1, RWDD1, RCE1, FZD10, RBX1, LIMD1, PIK3R1, FZD3, RPS6, DKK1, ZNRF3, SMARCA4, CUL1, CDKN1B, SAV1, PARK7, TAOK3, STK3, RSPO1, DCHS2, MRAS, PRMT2, CUL3, RASA3, RASGRF2, SOS1, PIK3R3, RPTOR, WNT16, TRIM68, KAT2B, TP53, PPP1CA, FZD2, TSC2, JAK2, WNT8B, HEY2, TAOK1, DVL2, MET, EGFL7, FNTB, ARHGAP35, ROS1, KRAS, RASGRP1, MDM2, ERF, TLE1, RASGRF1, WTIP, LLGL2, CDKN2C, TEAD2, ZMIZ1, SOS2, DTX3L, KDM3A, DEPDC5, PHB1, SHOC2, DAB2, MYCN, SFRP1, FGFR2, AKT2, WNT5B, MAP2K2, ADAM17, TGFBR1, MAP2K1, FGFR3, YAP1, RICTOR, ATR, FKBP4, BLM, CDKN2A, PDGFRB, PIK3CB, INSRR, RHOA, SMAD2, PPP2R1A, CNTN6, DNER, RASAL2, RBPJ, LRP6, SHC1, DLL1, TEAD4, MTOR, SFRP5, MLST8, MAML1, EIF4EBP1, DTX4, CNTN1, SAFB2, CIRSR, WNT10B, DDX17, MXD1, PEA15, LATS2, AXIN1, DTX3, NPRL3, MLX, PIN1, RPS6KB1, RAPGEF2, FAT1, RNF43, TLE2, CREBBP, RASGRP2, BRAF, MYCL, TLE4, MFAP2, AKT3, NOTCH2

Column: pgen.1009557.s004.xlsx-Sheet1-Unnamed_3
Caption: known PC driving genes (Fig 4B), and PC associated signaling pathways (Fig 4C and **S4 Table**)  Selected pathways and genes for association analysis.(XLSX)  Click here for additional data file
Genes (19): BRCA1, RB1, CTNNB1, CDK12, ATM, TP53, PIK3R1, PIK3CA, MED12, PIK3CB, NKX3-1, SPOP, AR, IDH1, CDKN1B, FOXA1, APC, PTEN, BRCA2
